Paper: PMC6463297
Source: Rummagene, which extracts columns of genes from supplementary tables. Genes are given as human symbols even where the study used another organism, and not in the table's order.

Column: v1.xml-Table_1-Overall_stage_1_stage_2_n_82_771
Genes (21): ABCA7 ACE APOE BIN1 CASS4 CD2AP CLU CR1 ECHDC3 EPHA1 FERMT2 HLA-DRB1 INPP5D MEF2C MS4A2 NME8 PICALM PTK2B SLC24A4 SORL1 TREM2

Column: v1.xml-Table_2-Overall_n_94_437
Genes (10): ACE ADAM10 ADAMTS1 ADAMTS20 ECHDC3 IQCK NDUFAF6 OARD1 SPPL2A WWOX
